Source: Rummagene, which extracts columns of genes from supplementary tables. Genes are given as human symbols even where the study used another organism, and not in the table's order.

Genes (17): ATP7A, ATP7B, CDKN2A, DBT, DLAT, DLD, DLST, FDX1, GLS, LIAS, LIPT1, MTF1, NFE2L2, NLRP3, PDHA1, PDHB, SLC31A1
Column: 41598_2023_48990_MOESM13_ESM.xlsx-Sheet1-id
Caption: Supplementary Information 13

Paper: PMC10703883
